Paper: PMC13695394
Gene lists read by software from the paper's tables and supplementary files (Rummagene). Names were converted to human gene symbols, whatever the organism studied; row order is not kept.

Column: EC-26-0354_supplementary_materials.pdf-19-Unnamed_0
Genes (8): CYP1A2 CYP1B1 CYP2A13 CYP2B6 CYP2C19 CYP2C8 CYP2C9 CYP2D6

Column: EC-26-0354_supplementary_materials.pdf-22-Unnamed_0
Genes (8): CYB5A CYP19A1 CYP1A1 CYP26B1 CYP2C9 CYP2J2 CYP2R1 HMOX1

Column: EC-26-0354_supplementary_materials.pdf-23-Unnamed_0
Genes (8): CYP17A1 CYP19A1 CYP2C19 CYP4A22 CYP4F2 CYP4V2 CYP7A1 CYP7B1

Column: EC-26-0354_supplementary_materials.pdf-24-Unnamed_0
Genes (9): CYP1A1 CYP1B1 CYP2C19 CYP2C8 CYP2C9 CYP2E1 CYP2R1 CYP3A4 HMOX1

Column: EC-26-0354_supplementary_materials.pdf-25-Unnamed_0
Genes (13): CYP17A1 CYP19A1 CYP1A1 CYP1A2 CYP2B6 CYP2C19 CYP2D6 CYP2E1 CYP2R1 CYP3A4 CYP4A22 CYP4F2 HMOX1
